Gene lists read by software from the paper's tables and supplementary files (Rummagene). Names were converted to human gene symbols, whatever the organism studied; row order is not kept.

Genes (8): ABL2, GAPDH, MMP2, MMP9, PCNA, TIMP1, TIMP2, YAP1
Column: jcav15p5719.nxml-Table_2-Antibody

Paper: PMC11414612
